Paper: PMC3852229
Source: Rummagene, which extracts columns of genes from supplementary tables. Genes are given as human symbols even where the study used another organism, and not in the table's order.

Column: 1757-2215-6-68.nxml--Gene_name
Caption: CCs is not fully defined, we supposed that this genomic effect in vitro (Figure **1**)  Common overexpressed genes in bovine CCs around the GVBD between FSH in vitro versus LH in vivoATP1B4ATP6V1C1BAMBIHSPA8INHBA*PAPD1PSMA2RHOARPL3SELKSLC25A5TNFAIP6*UBA6CHSY1EREG●FOXO3APGR*NEAT1SGMS2AGPAT9RBMXSLC39A8
Genes (20): PSMA2 SLC25A5 HSPA8 MTPAP CHSY1 BAMBI ATP1B4 SGMS2 RPL3 INHBA RHOA TNFAIP6 PGR UBA6 EREG SLC39A8 RBMX ATP6V1C1 FOXO3 SELENOK
